Source: Rummagene, which extracts columns of genes from supplementary tables. Genes are given as human symbols even where the study used another organism, and not in the table's order.

Genes (13): CALCA, CCL2, CCL5, IL10, IL13, IL17A, IL2, IL3, IL4, IL5, IL6, IL9, TNF
Column: 12974_2024_3189_MOESM19_ESM.xlsx-Sheet1-Cytokines

Paper: PMC11340128
